Paper: PMC10246690
Gene lists read by software from the paper's tables and supplementary files (Rummagene). Names were converted to human gene symbols, whatever the organism studied; row order is not kept.

Column: CTM2-13-e1302-s008.docx-3-gene_symbol
Caption: In total, 262 candidate compounds were identified by combining 252 components from UPLC‐Q‐TOF/MS (Table **S1**)  Table S1‐S6  Click here for additional data file
Genes (162): AMY1A ABL1 BRAF AURKA ADRA2B CA12 CCNT1 CBX4 ALOX15 ALOX5AP ABCG2 CASP1 BMP4 ADORA2B CCKBR CACNA2D1 AMPD2 CASP8 ADAM9 CAMKK2 ADRB3 ATP1A1 CA14 ADORA1 ALB AGL BRD2 ALDH5A1 ACACB CAPN1 BBOX1 AOC3 AADAT ALOX5 ALDH1A1 AHCYL1 BACE1 AKR1B1 CA2 AVPR1A ADRA2C BCL2L2 ARG1 ABAT ADA CCNB2 BMP1 AURKB CCND1 AKR1C3 CBR1 ABCB11 ADRA1D AVPR2 BTK ADK ADAMTS4 CASP7 ALPL CCNE2 ACVRL1 CARM1 BRD3 AKT1 APH1A APP CA3 CAPN2 AKR1B10 ACE2 CASK CCNA1 ABCC9 ALOX12 BHMT CA7 ATAD2 ASIC3 CA13 BRS3 APEX1 AKR1B15 CA5A APH1B CA1 AGTR1 AKT2 ALPG AHR AGTR2 C5AR1 BAZ2A BAZ2B BCL2L1 CAMK2B CA9 C3AR1 ADSS2 BCAT1 ADAM17 AHCY AZU1 ADRA1A ADAMTS5 BRD9 ADRB1 BCL2A1 ALK CBX7 BDKRB1 ADRA2A ADRA1B CASP3 BDKRB2 AKR1C4 BAD AKR1C1 AKR1C2 CA4 AR BMX CA5B AXL ADAM10 ALDH3A1 ADRB2 CCNB1 CCNE1 AMPD1 BACE2 ACE AKR1A1 ATIC ACHE BCHE BRPF1 ABCC1 AMPD3 ABCB1 ADORA3 CCNA2 CASP6 ANPEP ADCY1 CAMK2D ACLY AKR1E2 CCNB3 CALCRL CBFB ADORA2A BRD4 BLK CASP2 BCAT2 ASNS CA6 AMY2A BCL2 AKT3 CALM1 ALDH2

Column: CTM2-13-e1302-s008.docx-3-gene_symbol_1
Caption: In total, 262 candidate compounds were identified by combining 252 components from UPLC‐Q‐TOF/MS (Table **S1**)  Table S1‐S6  Click here for additional data file
Genes (162): CLK1 CHRNA3 EHMT2 CMA1 CDC42BPA ECE1 CYP2C19 DRD5 DPP4 CDK6 CPB1 CLK4 CHRND CTSK CHRM4 CYP1A1 CDK16 DPP9 CDK4 DRD4 DUSP3 CREBBP DAO CPA1 CDK11B DOT1L CCR4 CYP2D6 DUSP1 DRD1 CFTR CTSC DYRK1A CCR9 CSNK2A1 CDK13 DRD3 CDC25C EED DNM1 CXCR4 CHRM2 DHFR CTSA CD274 CYP19A1 CTSL EDNRA DAPK3 CTSF CCR1 CHRNB4 DYRK3 DYRK1B DNM2 CSF1R CHIA EGLN2 DRD2 CRHR1 CPA3 CYP1A2 DNMT3B CHRM5 EHMT1 CDK18 CDC25B CDK2 CYP3A4 CYP2A6 CYSLTR2 CDA CDK9 CPT1A CTSD CXCR2 CHRM3 CYP11B1 DAPK1 CHRNA6 CXCR3 CTSE CCR3 CNR2 CD38 CHRNB2 CDK19 CISD1 CTSS CTSB CLK2 CXCR1 CDK17 CDK14 EBP CSK EGLN1 CHRM1 CYP11B2 CYP2C9 EGFR CTSH DPP8 CX3CR1 CFD DDR2 CDC7 CES2 CDK7 DBF4 CHRNA5 DLG4 CDC25A CTSV COMT CSNK1A1 CYP1B1 CDK1 DDAH1 DCLK3 CLK3 CSNK2A3 CHRNB3 CSNK1G1 CDK15 CDK5R1 DBH CYP17A1 CCR2 CHEK1 CSNK2A2 DCLK2 CHUK CHRNA2 CDK5 DUT COQ8B DNM3 CDK3 CHRNA7 CES1 DDR1 DTYMK CHEK2 CHRNA4 CDKL5 EDNRB CDK11A DMPK CTSG DYRK2 DUSP4 CCR5 CTBP2 DPP7 CPB2 DNMT1 CDKL2 CTNNB1 EGLN3 DHODH CNR1

Column: CTM2-13-e1302-s008.docx-3-gene_symbol_2
Caption: In total, 262 candidate compounds were identified by combining 252 components from UPLC‐Q‐TOF/MS (Table **S1**)  Table S1‐S6  Click here for additional data file
Genes (162): GPR84 FUT4 FNTB EZH2 HDAC6 FDFT1 GRIK2 FUCA1 EPHB4 FNTA GLRA2 EZR FYN EPHA5 GRIA4 GALR2 GSTP1 FEN1 GRM4 FGF2 EPHB2 ESRRB HDAC7 FFAR1 EPHB1 GCGR EIF4A1 EPHB3 GABRA2 GRIN2B GABRG2 GLB1 GCK GRIK3 GSTA1 HCRTR1 HDAC8 GBA2 GABRA5 HDAC11 FPGS GABRA3 GRK3 GRIK1 FPR1 EP300 FLT3 HDAC5 HDAC4 FGF1 FAAH EPHB6 FAP GRM5 GCLC ERCC5 ESR2 FGFR1 GALR1 GRB2 GAPDH GPR88 ERAP2 EPHA7 GPBAR1 FTO F2R EPHA8 GABBR1 ERBB3 FABP2 GANC EZH1 GSK3A F11 GRM8 GABBR2 ESRRA ESR1 GRM2 GRK5 FRK GAA GSTK1 EPHA6 GABRA1 HCK GRM6 GABRB3 FLT1 ENPEP GRIA2 GLI1 HDAC1 GLP1R FBP1 EPHX2 ENGASE GSK3B EPHA3 GRIA1 EPHA4 GSR GANAB HAO2 ERBB4 FOLH1 FLT4 GNPAT GRK6 G6PD GLO1 FABP5 GRIN1 GFPT1 ERN1 GPR139 GBA1 HDAC9 F10 ERBB2 GRIK5 EPHA1 HCAR2 GRIN2A GRM7 GABRR1 GSTM2 EIF2AK3 GALR3 FUCA2 FGR GRM1 FUT7 F2 HCRTR2 GRK2 ELANE HDAC10 GYS1 FKBP1A EPHA2 FABP3 FGFR3 GUSB FCER2 F13A1 FABP1 F3 FABP4 HDAC2 GRM3 HDAC3 GPR35 GABRB2 GNRHR GRK1 F7 HEXA HAO1 GLA GLRA1

Column: CTM2-13-e1302-s008.docx-3-gene_symbol_3
Caption: In total, 262 candidate compounds were identified by combining 252 components from UPLC‐Q‐TOF/MS (Table **S1**)  Table S1‐S6  Click here for additional data file
Genes (162): HK2 HSD17B3 KDM4B MAPK8 HSP90AB1 JAK3 IL1B KCNA3 MAPK15 HSD11B2 LIPC HK1 MAK HPRT1 HMGCR MAOA ITGB1 HEXB KIT KCNJ1 HTR6 IDO2 INSR HTR7 LDHB LIPE HTR2C LGALS8 MAPK10 MAPT HRAS HTR5A ICAM1 ITGAV MAPK14 MAP3K14 IGFBP1 MB HPGDS HSD17B2 KAT2B IGFBP4 ITGB3 IGFBP2 MAP2 IGFBP5 KLKB1 HSD17B1 IL2 LSS LPAR3 KLK2 KDM4D ITGA2B HSPA5 CILK1 MAP2K7 INMT JAK2 LTA4H KDM4A KCNH2 ITGAL ITK LNPEP KCNMA1 MANBA KARS1 MAP4K4 IMPDH2 MAN2B1 KDM4E ITGA5 HTR2B LGALS3 HTR1E MAPK1 IGF1R HSP90AA1 HTR1B LDHA MAOB HLA-A MAP3K5 ITGA4 KCNK3 LTB4R LARS1 HRH4 KDM6B HSP90B1 HPGD KMO HRH1 MAPK13 ILK KDM5B MBNL2 KHK HLA-DRB1 IGFBP3 IGFBP6 HTR1A KDM3A IKBKE MAPK3 KLK1 LAP3 LIPG HTR2A LIMK1 KDM5C MBD2 IRAK1 HSPA1A IDO1 KMT2A MAPK7 LRRK2 MAP2K2 KDM2A ITGB7 IRAK4 IDH1 MAPKAPK2 HTR3A HSPA8 MALT1 KDR LIMK2 HTR4 HIF1A LCK HPSE HTR1D MAP3K9 HSD11B1 MBNL1 KDM4C MAP3K11 ITGB5 LYN JAK1 LGALS4 LGALS9 MAP2K1 MAPK9 ITGB2 KCNA5 IKBKB HMOX1 HRH3 HRH2 MAP3K8 ITGB6 IDE LGALS1 KDM1A IMPDH1 KIF11 JUN KISS1R

Column: CTM2-13-e1302-s008.docx-3-gene_symbol_4
Caption: In total, 262 candidate compounds were identified by combining 252 components from UPLC‐Q‐TOF/MS (Table **S1**)  Table S1‐S6  Click here for additional data file
Genes (162): PIK3CB NFKB1 P2RY2 MPG OPRM1 MTNR1B ME1 OPRK1 MCL1 PDE7A NCOR2 PDE4A MERTK PIM2 PKN1 MIF PARP10 PHF8 PDYN PDE4C ODC1 NEK6 NR3C2 NME2 NR1H4 NOX4 MMP7 MMP26 OGA PADI4 MCHR1 NPFFR2 NOD2 NEU4 PCNA NNMT MMP3 PDE5A NTSR2 NAAA NFE2L2 MMP14 OPRL1 PDGFRA P2RX3 PIN1 NGFR NME3 PGD NR4A1 NME1 NTRK1 METAP2 NTSR1 NQO1 PDE9A NR1H2 P2RX7 MMP16 P2RY6 PDE4B PDE1B PDE3B PFKFB3 NAE1 NEU3 NOS3 NQO2 PIK3C2B MMP8 PLA2G10 PGR MET PAK1 NAT1 NCSTN MLNR PDE6A PIK3CD PIK3C2A NPFFR1 NOX1 PITRM1 PDE11A PARP1 NRP1 PDPK1 NR1H3 OAT MYLK NR3C1 NAMPT PIK3C3 PIK3R1 NMUR2 MPI NOTUM NUAK1 MMP9 PADI1 MTNR1A NPY5R OPRD1 NTRK2 PIM1 PIK3CG MKNK2 PGK1 PDE10A PBK OGT PIM3 NCOR1 NEU2 NEK2 MGLL PI4KB PADI3 MC1R MDM2 PDK1 MTOR MMP10 PAK4 PGA5 NEK1 MMP2 MPO PDE8B NAALAD2 MMP13 PARP2 P2RY12 MELK PEPD PDE4D MMP12 NPY1R PAM MPEG1 PDGFRB MMP15 NPC1L1 MBNL3 NOS2 PABPC1 NR4A2 NPY4R NTRK3 PIP4K2C MGAM PDE3A P2RY4 PDE2A MMP1 MME NOS1 PIK3CA PGGT1B PDF NISCH PADI2

Column: CTM2-13-e1302-s008.docx-3-gene_symbol_5
Caption: In total, 262 candidate compounds were identified by combining 252 components from UPLC‐Q‐TOF/MS (Table **S1**)  Table S1‐S6  Click here for additional data file
Genes (162): SLC13A5 SLC5A4 PRF1 PLA2G5 QDPR SELE PLAUR PTP4A2 RBBP4 PPARD PPARG PTGDR2 PRKDC PTPN1 SELL SLC16A1 PRTN3 RET PSMB5 PTP4A1 S1PR5 PRSS1 PTGER2 PTPN22 PTPRC PTPRA PTK2B SLC5A1 SI PRMT1 SLC29A1 RBBP7 PTK2 SCD SCN5A PTGFR PPM1B SIRT2 SELP SCN9A SETD7 SLC28A3 RRM1 PLA2G1B RPS6KB1 PTPRS PLA2G2A QPCT RIPK2 SIGMAR1 SLC1A2 PRKCH ROCK2 SLC7A5 PRMT5 PLEC PRSS3 PTGER3 PRLR SLC18A2 RGS4 SCN10A SLC6A3 PTP4A3 PRKCB SLC2A1 PTGER4 PPP5C PTAFR PRMT8 SERPINE1 PTPN6 PRCP PPM1A SLC22A12 SLC1A1 RNASEL PTPN11 PYGM RNASEH1 PTGES S1PR1 PRKCD SF3B3 SLC6A9 SERPINA6 PTGS1 RPS6KA5 PRKCQ POLA1 PSEN2 RNPEP PLAA RORC PTPN2 S1PR3 PTGDR PSEN1 SGK1 SLC37A4 PSENEN PRKD2 PLG SLC15A1 PRKACA SLC6A12 SLC6A2 PRMT3 PRKCG SETDB1 PTGER1 PPARA PPP2CA SLC5A7 PTGS2 RPS6KA1 PYGB S1PR4 PTGIR PYGL SLC5A2 PPIA PRKCA RXRA PRMT6 PTK6 PNMT SLC28A2 RAF1 SLC18A3 PLD1 PTPRF PTPRCAP PPP2R5A ROCK1 SAE1 PRKD1 RASGRP3 SIRT1 PRKCE SLC6A4 SHBG PNP RPS6KA3 PLK1 PLAT REN PLK4 RELA SCN2A PTPA PLAU POLB PRKCI SLC16A3 PLA2G7 SLC22A6 SLC6A13 PON1 SLC6A11 PPP1CC PREP

Column: CTM2-13-e1302-s008.docx-3-gene_symbol_6
Caption: In total, 262 candidate compounds were identified by combining 252 components from UPLC‐Q‐TOF/MS (Table **S1**)  Table S1‐S6  Click here for additional data file
Genes (161): KYAT3 SPHK2 COPS7A TDP2 TEK CST8 SUV39H1 SORT1 EPHX1 CASP9 BDNF SOAT2 UBA6 UGCG TPMT ALDH7A1 COPS7B TK1 STAT1 CLEC10A DCLRE1B CAT TAS1R3 XPNPEP1 TNNC1 SQLE SRD5A2 SMYD2 TLK1 ST3GAL3 TAOK2 TRPA1 THRA BCKDHA WEE1 EIF4G1 XIAP TAAR1 SORD TGM2 TACR1 CHAT WNT3A SNCA SSTR1 SRD5A1 AK1 UGT2B7 ATP2A1 STS XPO1 ST6GAL1 UPP1 SMO DPYD TAOK3 TGFBR1 ASGR1 SLK XDH TRPC6 YES1 TYRO3 STAT2 ZAP70 SLC9A1 BHMT2 TRHR TK2 VDR TAS1R1 TTL BCKDHB STAT6 CYP2A13 TBK1 APOB TERT TUBB3 TNNT2 APOA1 SYK VHL VCP SRC CACNA1C SLCO1B1 THRB CCL20 TYK2 TBXAS1 COPS2 YWHAG SSTR3 CRYL1 TSPO TACR3 TRPV4 TTR TDO2 VARS1 XPNPEP2 TUBB1 YARS1 TNNI3 STAT3 TRPV3 CHKA VCAM1 SUZ12 TP53 TRPV1 SOAT1 TXK EDN1 TDP1 TOP1 SLC8A1 TPSAB1 DDX24 ADIPOQ AOX1 TNF AKT1S1 KYAT1 TREH CNOT2 CYP2A7 CHDH TBXA2R TOP2A TLR9 CHKB VEGFA STK17B TLR4 TYMS TNNI3K TRPM8 TTK TRPC3 STAT4 TYMP TNKS2 SSTR5 TNKS CREM TGFB1 TAS2R31 SSTR2 SPHK1 ACMSD TACR2 EN1 TYR SSTR4 CCL4 ADSL CCN2 TH SREBF2

Column: CTM2-13-e1302-s008.docx-3-gene_symbol_7
Caption: In total, 262 candidate compounds were identified by combining 252 components from UPLC‐Q‐TOF/MS (Table **S1**)  Table S1‐S6  Click here for additional data file
Genes (161): DDIT4 HTT RORA SGK2 LARS2 SLC44A1 PNPLA2 KRAS UGT2B15 EPHX4 SETX RPS6KA2 UGT1A8 CSNK1G2 ME2 AMD1 IL12A RAB9A POT1 IMPA1 RIDA FOXP3 SLC6A15 GLYAT UGT1A7 PORCN METAP1 CES5A PINX1 AMY1C CYCS IL12B NUDT9 STK11 TIMP2 MITF SHH BMP2 ISG20 NFKB2 HPD FOXO3 SNRPA RPL10A PIGT ICAM2 SLC16A7 MVK SERPIND1 UGT2B4 TMPRSS11D MYL2 SCARB1 ACSM1 PSAT1 IMPA2 IBSP TPI1 OTP SLCO2B1 SLC6A18 CES4A FOS GALK1 DDO ERCC4 SREBF1 UGT1A6 GAK HBB PAH ETFDH NRAS UGT1A10 SLC6A14 F9 MCAT MTAP CALM3 P4HB RHAG CLC APOA2 TGFBR2 GSS ZNF622 MED6 SLC22A8 GBA3 SERPINC1 ACSM2B DDX6 ANG QPCTL NR1I2 SPICE1 FARS2 EPHX3 SLC2A4 AZGP1 PRDX5 SLPI LGALS7 GSTM1 PPWD1 NR0B1 UGT1A3 HBA2 IL5 TAF3 NIT1 NR1I3 SLCO1B3 RTN4R RPS6KB2 KCNC1 CFB RBM48 CALM2 RNF113B RNF113A SULT1A2 AMY1B UPP2 SDHA HSD17B11 PLD2 CTRB1 YWHAE RRN3 NPR1 PFAS LCN2 RNASE1 ADH1A TMEM37 HMGA1 PRNP UGT1A1 PSPH IL13 UGT1A9 SOD1 FCAR NDRG2 P2RX2 MAPK11 TSSK6 ERCC1 RAPGEF1 NR5A1 SULT1A1 SOD2 SLC22A7 SLC6A19 RPS6KA6 ZBTB18 OXSM TREM1 GC PDHB

Column: CTM2-13-e1302-s008.docx-4-gene_symbol
Caption: In total, 262 candidate compounds were identified by combining 252 components from UPLC‐Q‐TOF/MS (Table **S1**)  Table S1‐S6  Click here for additional data file
Genes (19): MAPK3 CREBBP VEGFA EGFR PIK3CA PTK2B EP300 TP53 PTPN11 STAT3 PIK3R1 HRAS AKT1 KRAS MAPK1 SRC CTNNB1 HSP90AA1 JUN

Column: CTM2-13-e1302-s008.docx-4-gene_symbol_1
Caption: In total, 262 candidate compounds were identified by combining 252 components from UPLC‐Q‐TOF/MS (Table **S1**)  Table S1‐S6  Click here for additional data file
Genes (19): HDAC1 RELA EDN1 MAPK14 TNF AKT2 ERBB2 PLG IL2 NRAS MMP3 JAK2 FOS CASP8 MAPK8 MAP2K1 PPARG STAT1 ESR1

Column: CTM2-13-e1302-s008.docx-4-gene_symbol_2
Caption: In total, 262 candidate compounds were identified by combining 252 components from UPLC‐Q‐TOF/MS (Table **S1**)  Table S1‐S6  Click here for additional data file
Genes (19): CALM1 PPP2CA FOXO3 RAF1 AR APP HIF1A RPS6KB1 BCL2L1 KDR NOS3 TGFB1 F2 HDAC2 PDGFRB MTOR FABP1 CCND1 ALB

Column: CTM2-13-e1302-s008.docx-4-gene_symbol_3
Caption: In total, 262 candidate compounds were identified by combining 252 components from UPLC‐Q‐TOF/MS (Table **S1**)  Table S1‐S6  Click here for additional data file
Genes (19): APOA1 CASP3 SIRT1 ITGB3 BRAF GRK2 ERBB3 AKT3 JAK1 NFKB1 PPARA SERPINC1 PRKCD KIT NOS2 ITGB1 MMP9 GSK3B MAP3K5

Column: CTM2-13-e1302-s008.docx-4-gene_symbol_4
Caption: In total, 262 candidate compounds were identified by combining 252 components from UPLC‐Q‐TOF/MS (Table **S1**)  Table S1‐S6  Click here for additional data file
Genes (19): RXRA HDAC3 IGF1R PTGS2 CCL4 IL1B FGF2 CCL20 PIK3CG CASP9 APOB PTPN2 BDNF TERT IGFBP1 RET PDGFRA FGFR1 BCL2

Column: CTM2-13-e1302-s008.docx-4-gene_symbol_5
Caption: In total, 262 candidate compounds were identified by combining 252 components from UPLC‐Q‐TOF/MS (Table **S1**)  Table S1‐S6  Click here for additional data file
Genes (19): PARP1 INSR CXCR4 CAT HK1 ILK SERPINE1 HSPA5 SLC9A1 CALM3 MMP2 PIK3CB DUSP1 CALM2 APOA2 CYCS MAPK9 HDAC4 XIAP

Column: CTM2-13-e1302-s008.docx-4-gene_symbol_6
Caption: In total, 262 candidate compounds were identified by combining 252 components from UPLC‐Q‐TOF/MS (Table **S1**)  Table S1‐S6  Click here for additional data file
Genes (18): CASP2 GRIN2A DLG4 ELANE CCR5 FLT1 VHL CNR1 PRKCA GRIN2B ITGB2 TGFBR1 STAT6 GRIA1 MMP1 GRIN1 PLAUR CYP3A4

Column: CTM2-13-e1302-s008.docx-4-gene_symbol_7
Caption: In total, 262 candidate compounds were identified by combining 252 components from UPLC‐Q‐TOF/MS (Table **S1**)  Table S1‐S6  Click here for additional data file
Genes (18): CASP7 BAD STAT4 AKT1S1 HDAC7 CDK5 ADORA3 MMP8 HSPA8 PLAU NR4A1 SOD2 TIMP2 AGTR1 CAMK2D F9 PTGS1 ICAM1
